Paper: PMC11987935
Source: Rummagene, which extracts columns of genes from supplementary tables. Genes are given as human symbols even where the study used another organism, and not in the table's order.

Column: cells-14-00473.nxml-Table_2-Species
Genes (22): RPL12, RPL13, RPL18, RPL21, RPL24, RPL27, RPL28, RPL3, RPL35, RPL4, RPL5, RPS11, RPS17, RPS18, RPS19, RPS2, RPS20, RPS21, RPS4X, RPS5, RPS6, RPS9

Column: cells-14-00473.nxml-Table_3-Mitochondrial_RP
Genes (6): MRPL18, MRPL20, MRPL21, MRPL9, MRPS10, MRPS9

Column: cells-14-00473.nxml-Table_3-Species
Genes (5): RPL18, RPL21, RPL9, RPS10, RPS9
